Paper: PMC8740486
Gene lists read by software from the paper's tables and supplementary files (Rummagene). Names were converted to human gene symbols, whatever the organism studied; row order is not kept.

Column: 12864_2021_8239_MOESM1_ESM.xlsx-Table6-Unnamed_2
Caption: NLTK viz. WordNetLemmatizer, WordPunctTokenizer and CollocationFinder to create a corpus of NGRAMS (n = **1**)  Additional file 1: Table 1. List of positive and negative N-gram labels (adverbs/verbs) used for semantic analysis. Table 2. Catalogue of susceptible and risk alleles influencing same diseases. Table 3. Number of articles in broad categories. Table 4. HLA gene disease associations. Table 5. List of transplantation, its associated diseases along with pre and post complications information. Table 6. Details of SNPs annotated based on ensemble. Table 7. Geographical entities and their disease associations count. Table 8. HLA alleles and Adverse drug reactions. Table 9. Comparison of ADR drugs present in HLA-SPREAD with AFND and PharmGKB. Table 10. HLA indication as biomarkers
Genes (285): ABCB1, ABCB11, ABI3, ACAA2, ADAD1, ADAR, ADGRV1, AGER, AGTR1, AHI1, AIRE, ALCAM, ANTXR2, ANXA3, APOE, ARID5B, ARL15, ATP6V1G2, B3GNT2, BACH2, BAG6, BANK1, BCL2, BCL2L11, BCL2L15, BLK, BTNL2, C2, C4BPA, C5, CARD10, CARD14, CARD9, CCHCR1, CCL21, CCL5, CCND1, CCR2, CCR4, CCR6, CD226, CD247, CD40, CD46, CD58, CD83, CDKAL1, CDSN, CELSR2, CFB, CFH, CIITA, CLCN7, CLEC16A, CLPTM1L, CMKLR1, CNOT3, COL11A1, COL11A2, CPN1, CPT1B, CR2, CRAT, CSAD, CTLA4, CTSH, CXCR5, CYP2E1, DDX6, DENND3, DKKL1, DUSP22, EHMT2, EIF3G, EOMES, EPHX1, ERAP1, ETS1, EXOC1, FCGR2A, FCGR3A, FCGR3B, FCRL1, FCRL3, FKBP5, FLG, FOXE1, FOXF2, FOXP4, FUT2, GABBR1, GAK, GATA3, GJB2, GLIS3, GNA15, GPX1, GZMB, HLA-A, HLA-B, HLA-C, HLA-DOA, HLA-DOB, HLA-DPA1, HLA-DPB1, HLA-DQA1, HLA-DQA2, HLA-DQB1, HLA-DQB2, HLA-DRA, HLA-DRB1, HLA-E, HLA-F, HNF4A, HSPA1A, HSPA1L, ICOSLG, IFIH1, IFNGR1, IFNGR2, IFNL3, IFNLR1, IL10, IL12A, IL12B, IL12RB2, IL13, IL17A, IL17F, IL18R1, IL1B, IL1RN, IL2, IL23R, IL2RA, IL2RB, IL33, IL4R, IL6, IL6R, IL7R, INS, IRF5, IRF7, ITGAM, KAT2A, KCNH7, KIF1B, KIF5A, KLF12, KLHL33, LACC1, LAMB1, LCE3D, LGALS2, LILRB5, LPP, LPXN, LRBA, LRRC32, LSM7, LTA, MAGI3, MAP3K1, MC1R, MDM2, MICA, MICB, MLX, MORC4, MSH5, MST1, MTHFR, MUC21, MYL2, MYO9B, NAT2, NCKAP5, NFATC2, NFKB1, NFKB2, NFKBIE, NFKBIL1, NLRP3, NOD2, NOS2, NOS3, NOTCH4, NPY, OR12D3, OR52N2, PADI4, PBX2, PDCD1, PHACTR1, PHRF1, PLA2R1, PLCE1, PLCL1, PLD4, PNPLA3, POLR1H, POU5F1, PPARG, PRRC2A, PSMB8, PSORS1C1, PTGER4, PTK2B, PTPN2, PTPN22, PTPRD, PTPRK, PUS10, PXK, QRFPR, RAB23, RAD50, REL, RGS1, RNF114, RNF39, RNLS, RORA, RPL5, RTTN, RUNX3, RXRB, RYR2, SALL1, SEMA6A, SERPING1, SLC10A1, SLC22A4, SLC24A5, SMAD3, SOD2, SOX17, ST6GAL1, STAT4, STIM1, SUFU, SYT11, TAGAP, TAP1, TAP2, TBKBP1, TCF19, TCF3, TERT, TGFB1, TGFBR2, THBD, TIRAP, TLR3, TLR4, TMPO, TNF, TNFAIP3, TNFRSF11A, TNFRSF13B, TNFRSF1A, TNFSF14, TNFSF15, TNIP1, TNPO3, TNXB, TP53, TP63, TRA, TRIB2, TSBP1, TSPAN8, TYK2, UBASH3A, UBD, UBE2L3, UPF3A, VARS2, VAV3, VDR, VEGFA, WDR36, ZBTB10, ZC2HC1A
